Paper: PMC4355173
Source: Rummagene, which extracts columns of genes from supplementary tables. Genes are given as human symbols even where the study used another organism, and not in the table's order.

Column: v1.xml-Table_2-Gene
Genes (17): DNMT3B, ERCC6, SEZ6L, MCF2, PKD2, CHI3L2, SPI1, SNURF, SH3BP2, ABO, PLAGL1, RIPK4, BMPR1A, TSG101, FZD9, BTK, IGFBP6
